Paper: PMC7493635
Gene lists read by software from the paper's tables and supplementary files (Rummagene). Names were converted to human gene symbols, whatever the organism studied; row order is not kept.

Column: fonc-10-01741.nxml--Affiliation
Caption: department directors, insurance commissioners, and external stakeholders between November 2018 and March 2019 (see **Table 1**)  Overview of roles and affiliations of respondentsAMC1MC1AMC2AMC3AMC4MC2MC3National patient organizationInsurance company 1Insurance company 2Manufacturing company
Genes (6): MC3R, SYNE1, LGI4, ERGIC1, SCYL2, MC5R
